Gene lists read by software from the paper's tables and supplementary files (Rummagene). Names were converted to human gene symbols, whatever the organism studied; row order is not kept.

Genes (6): C3, C5, C4A, C6, C2, C7
Column: JBO-027-055001.nxml--Control_subjects
Caption: ****  DOLP for LV and RV tissue samples of subjects with RHDD1D2D3D4D5D6D7

Paper: PMC9106211
